Paper: PMC6488664 (part 2 of 2)
Source: Rummagene, which extracts columns of genes from supplementary tables. Genes are given as human symbols even where the study used another organism, and not in the table's order.

Column: 41598_2019_43089_MOESM5_ESM.xlsx-Hallmark_oxidative-Unnamed_1
Caption: Testis
Genes (8): DBI, RPL21, RPS26, ATP5PB, FUT1, ETFA, COX5B, ANP32A

Column: 41598_2019_43089_MOESM2_ESM.xlsx-Raw_-_Protein_Groups-Gene
Caption: Liver Female
Genes (267): RPS3, PSME1, ACADVL, CAST, MAT1A, H6PD, MB, DKC1, CANX, HAAO, FGA, DDOST, TUFM, SLC51A, ACAA2, EIF4A2, EIF3C, LMAN1, IPO7, HSPE1, BLVRB, RPS25, SELENBP1, NAP1L1, TUBB2B, CFH, ATP5MG, TAGLN, PGAM2, CALR, RPL10A, FETUB, EIF2S3, DYNC1H1, RPS19, RPN1, RPS13, KRT18, FBL, RPS15, RPL35, PDIA4, MDH2, ANP32A, YARS1, RPS5, ALDH7A1, ACADL, PDIA6, RPS6, HSD17B4, RPL8, RPL21, RPS10, HAGH, PGD, RPL14, SPCS2, RGN, HYOU1, MT-ATP8, PTER, HGD, DECR1, EIF2S2, MYL3, NOP58, CP, COL6A1, TPP2, RPS17, AARS1, ANXA4, ACAT1, HADH, RPS15A, COL6A2, IDH2, ACADM, DARS1, RPL10, KRT5, RPLP1, RPL7A, HSPA5, GLRX, ALDH1L1, COX6B1, PCK2, RPLP0, PRDX2, RPS24, EPRS1, TPM2, DYNLL1, HSP90AB1, SLC25A5, PYGL, RCN3, TPT1, SSR1, UROC1, NUCLEOLIN, RPL6, KRT17, PPIB, P4HB, FABP3, COL1A2, PLS3, EIF5A, TMED10, ALYREF, F3, ACAT2, CAT, GNMT, GSTP1, GDI2, PSMB2, EPPK1, RPL13, C3, ACTN1, TAGLN2, NME4, SND1, RPL7, RACK1, RPS2, ACSF2, TXN, PDIA3, RPL32, DHRS1, CFL1, RAN, RPL4, UQCRC1, FABP6, CTH, AOC2, PRDX5, APOA2, RPL28, APOC1, ENO3, RPL31, RPL9, HSPD1, ACO2, UBA1, SYNCRIP, ALDH6A1, TYMP, FADS2, TMEM214, IDH1, RPL23A, ECHS1, PGM1, TUBB4B, PKLR, RPL18, NHP2, FASN, RPL36A, RPS12, GAPDH, VCP, RPL22, ETFA, MYH6, FMO5, ATP5F1B, PTGR1, FLNA, SUCLG1, SEC61A1, ALDOB, FGG, YBX1, COX4I1, AMY2A, DAP, IQGAP2, KRT4, STT3A, WARS1, VIL1, COPB1, TARS1, CYB5A, NOP56, RPL23, FAHD2A, RPL12, AHCY, GAR1, FKBP11, RPL13A, EEF1G, CKB, CS, VDAC2, ABAT, PGK1, HSP90B1, TUBB1, AP2A1, FTCD, FABP2, NARS1, RARS1, PRDX4, MCFD2, RPN2, RETSAT, TIMM13, EIF3A, CPA5, RPL3, BHMT, ATP5PO, PAH, FDPS, PGRMC1, RPS11, ANP32B, RPSA, UBA52, RTN3, RPS23, RPS7, MYH10, SOD1, RPS9, MYL6, RPS4X, KRT8, SRPRB, HSPA8, RPS26, ATP5F1A, MANF, RPS3A, DHRS9, SORD, RPS28, ATP5PF, RPS18, H4C13, SSR4, VDAC3, DBI, IPO5, RPL11, ETFB, AIFM1, SSB, DLD, ACO1, PDHB, HSPA9, CPB1, UPP1, FGB

Column: 41598_2019_43089_MOESM2_ESM.xlsx-Concentration_1_0_1_µg_L-Gene
Caption: Liver Female
Genes (213): ACADVL, DDOST, SPCS2, HSPE1, RPL36A, MB, RPS5, FGB, SLC25A5, HAGH, DBI, RPL6, UPP1, FADS2, FDPS, APOC1, RPN2, RPL11, EEF1G, ALDH1L1, UQCRC1, ABAT, KRT4, ACAA2, AARS1, RPL13, NOP58, PCK2, DHRS9, RPS7, FLNA, CPB1, EIF3C, FTCD, MYL3, RPL7, RPL31, AHCY, RPS23, RPL23, AMY2A, KRT8, TAGLN, ACTN1, CFH, RPS15, RPS4X, RPL9, PDIA4, RPS10, RGN, RPL23A, RTN3, TPT1, AOC2, UBA52, IDH1, DHRS1, ATP5MG, ACADM, RPS18, RPL8, CPA5, CAT, RPL10A, H4C13, DLD, FGA, ACO2, RPLP0, SND1, VDAC2, RPS28, HSPA5, COX6B1, RPS26, NOP56, COL6A1, CTH, RETSAT, BHMT, COX4I1, DECR1, RPS3, UBA1, DAP, VIL1, ALDH6A1, SSR4, FABP3, RPS17, RPL12, PGM1, MANF, RPL10, RPS13, HSPD1, RPL18, NME4, VCP, ANP32A, RPL21, ETFB, TIMM13, NARS1, ATP5F1B, MAT1A, IDH2, RPL32, RPS6, PRDX5, PGAM2, ALDOB, STT3A, SSR1, PDIA3, ATP5PF, PSMB2, HYOU1, RPS19, RPS9, CAST, PRDX4, RCN3, AP2A1, RPS3A, KRT18, TARS1, FGG, RPS11, ENO3, RPN1, MYH6, RPL13A, GNMT, ANXA4, EIF5A, CS, SEC61A1, HSP90AB1, KRT17, F3, COL6A2, HADH, RPS15A, PRDX2, C3, PLS3, GAR1, SLC51A, PDHB, PAH, GDI2, RPL7A, H6PD, CALR, TPM2, RPL3, RPS25, PGK1, SORD, CANX, HSP90B1, P4HB, FABP6, RPL14, ATP5PO, VDAC3, RPSA, PPIB, COL1A2, EPPK1, FAHD2A, FABP2, APOA2, ATP5F1A, ACSF2, CYB5A, RPS24, GAPDH, ALDH7A1, YBX1, FKBP11, HSPA8, CP, HAAO, ACAT1, FMO5, RPL22, LMAN1, SUCLG1, PYGL, BLVRB, HGD, RPL4, IPO7, RPL28, HSPA9, RACK1, PTER, RPL35, MT-ATP8, NUCLEOLIN, EIF3A, RPS2, SOD1, RPS12, RPLP1, MDH2, TMED10, ECHS1, GSTP1, PKLR

Column: 41598_2019_43089_MOESM2_ESM.xlsx-Concentration_2_1_µg_L-Gene
Caption: Liver Female
Genes (215): RPL6, ANXA4, RPS25, RPN1, TARS1, GNMT, SSR1, CAST, HSPA9, ACSF2, PPIB, APOC1, RPS3A, FGG, RPS2, RPS28, MAT1A, RPS26, RPL31, RPL4, PSMB2, TAGLN, HSPE1, IDH1, RPL10, RPS5, IPO7, FTCD, RPS3, RPL18, RPS11, RPL23, DLD, CALR, ALDH7A1, ANP32A, SND1, RPL22, NOP56, MDH2, HSP90B1, HGD, RACK1, CYB5A, CS, PCK2, PGM1, SORD, CPB1, UQCRC1, RPL23A, DECR1, SEC61A1, PRDX2, DBI, FKBP11, RPL14, FGA, RPS4X, MYL3, VCP, RPL8, RPS17, RPL36A, CTH, RPS13, SSR4, FGB, TMED10, PLS3, P4HB, EIF3C, FABP2, DAP, RPL9, FLNA, F3, AMY2A, FDPS, RPL10A, RPS10, ACADM, PAH, DHRS9, MANF, SPCS2, VDAC2, H4C13, AOC2, BLVRB, AHCY, PTER, ACAA2, UPP1, HSPD1, DDOST, HSPA8, VDAC3, COL6A1, MB, SUCLG1, CP, H6PD, MYH6, UBA1, KRT8, KRT18, NME4, PDHB, ATP5F1A, RGN, UBA52, COL1A2, RPLP1, CFH, GSTP1, RPL28, EIF5A, SLC51A, ATP5PO, ATP5PF, SI, FABP6, ATP5MG, RPL13, RPS7, HAGH, YBX1, RPS24, ALDH1L1, EEF1G, CAT, TIMM13, IDH2, RPN2, EIF3A, ACTN1, RPS15A, FADS2, ACO2, RPS18, LMAN1, TPT1, RPSA, VIL1, ALDOB, HADH, NUCLEOLIN, NOP58, RPL21, ABAT, AP2A1, ALDH6A1, CANX, TPM2, GDI2, SLC25A5, RPS12, KRT4, RPS6, HYOU1, HSPA5, HAAO, FAHD2A, GAR1, HBZ, C3, FABP3, PDIA3, RPL13A, HSP90AB1, ATP5F1B, PDIA4, KRT17, APOA2, RPL7, ACADVL, RETSAT, DHRS1, COX6B1, RPS19, RPS15, RTN3, PYGL, BHMT, RPL35, AARS1, COL6A2, GAPDH, PKLR, ECHS1, ENO3, RPS23, PGK1, RPL11, RPL12, CELA1, PRDX4, ACAT1, CPA5, RCN3, NARS1, RPLP0, STT3A, COX4I1, PGAM2, EPPK1, RPS27L, RPL7A, MT-ATP8, SOD1, RPL3, RPL32, ETFB, RPS9

Column: 41598_2019_43089_MOESM2_ESM.xlsx-Concentration_3_10_µg_L-Gene
Caption: Liver Female
Genes (216): KRT18, RPL6, RPL10, COL6A1, RPL28, HSPE1, GAR1, HSPD1, RPS6, RPLP0, FKBP11, PRDX5, AOC2, NOP58, RPL7A, PDIA3, HSPA5, VDAC2, PPIB, AARS1, PGM1, TPT1, FADS2, RPS27L, TARS1, MANF, HSP90AB1, RPS25, ACSF2, DHRS1, H4C13, RTN3, ECHS1, SEC61A1, CPA5, HSPA9, RPS18, PGAM2, RPL3, DECR1, RPN1, DDOST, RPS5, AHCY, VCP, AMY2A, NUCLEOLIN, NARS1, PGK1, SUCLG1, ACADVL, PTER, RPL9, SLC51A, RPS9, MYH6, FAHD2A, ACAA2, SORD, YBX1, BLVRB, RPL12, ACADM, IDH1, RCN3, CAT, CP, APOC1, RPL10A, HSP90B1, DBI, CFH, ALDH1L1, EIF3A, RPS3A, DHRS9, CALR, RPL8, FABP2, NME4, ENO3, HSPA8, CELA1, CYB5A, RPS15A, IDH2, ATP5MG, RPL13A, H6PD, RPL7, COL1A2, CPB1, PSMB2, EEF1G, GNMT, PDHB, FLNA, RPS26, KRT4, TAGLN, VIL1, RPS23, FGG, RPL18, PYGL, UBA52, RPS24, ABAT, MYL3, HGD, HADH, SI, HAGH, AP2A1, RPS2, DLD, RPL31, SND1, KRT17, P4HB, PRDX4, NOP56, LMAN1, SOD1, ANP32A, RPS3, FABP3, CANX, TIMM13, FABP6, ALDOB, F3, PDIA4, RPL14, MDH2, HYOU1, RPL13, RPS12, CTH, MAT1A, MT-ATP8, BHMT, TMED10, RPS7, RPS13, RPL32, C3, GSTP1, HBZ, PLS3, ACAT1, ACO2, ATP5F1A, GAPDH, RPLP1, RPS11, ACTN1, STT3A, FDPS, RPS28, RPS17, HAAO, RPL22, CAST, APOA2, RPL35, ALDH7A1, KRT8, SSR1, CS, EPPK1, VDAC3, FGB, RPS4X, UQCRC1, ATP5PO, RPL4, ALDH6A1, SLC25A5, FGA, RPN2, RPL23A, ATP5F1B, PAH, EIF3C, GDI2, PKLR, TPM2, UPP1, COX4I1, RPS10, RPS15, PRDX2, IPO7, FTCD, PCK2, RPL23, DAP, RPL11, RPL21, ANXA4, SPCS2, EIF5A, UBA1, COX6B1, RPS19, RGN, RETSAT, SSR4, RPSA, COL6A2, MB, ATP5PF, RACK1, RPL36A, ETFB

Column: 41598_2019_43089_MOESM2_ESM.xlsx-Hallmark_FATTY_ACID_METABOLISM-Unnamed_1
Caption: Liver Female
Genes (11): UBA1, DECR1, RPL22, EPPK1, ACADM, FGG, ALDH1L1, UGT1A7, DLD, FUT1, BHMT

Column: 41598_2019_43089_MOESM2_ESM.xlsx-Hallmark_MTORC1_SIGNALING-Unnamed_1
Caption: Liver Female
Genes (9): TARS1, CTH, FUT1, ATP5PF, LMAN1, TPM2, TPT1, RPL12, RPN1

Column: 41598_2019_43089_MOESM3_ESM.xlsx-Raw_-_Protein_Groups-Genes
Caption: Liver Male
Genes (424): PCBD1, PYGL, ECI1, FABP3, RPS16, IQGAP2, ACAA2, PSME2, GOT1, HSPE1, VIL1, NDUFA10, RPS6, BCKDHA, RPS10, ME1, RPS27A, RGN, RPS15A, GCAT, ALDH7A1, TYMP, DCXR, RPS19, DHTKD1, RPS11, RPL30, LMNB1, NUCLEOLIN, VDAC2, HPRT1, ACADS, FH, SARDH, ACAT2, HSPA8, IPO5, CPNE1, MANF, CCT3, MDH2, VDAC3, ACOX1, AOC2, ETFA, HKDC1, SHMT1, MYL3, HSP90AB1, RPL10A, COPG2, TUBB1, RPS13, NDRG2, ATP5PD, RPS3A, CDH17, PSMA1, ACAA1, IVD, C1QBP, MYH10, COL6A3, PPIB, FDX1, SLC25A5, GRPEL1, RPL6, DECR1, P4HB, ALLC, LTA4H, PRDX6, ACSF2, ATP5PB, CAT, ACADL, GSTP1, PRDX1, FGB, ATP2A1, PHYHD1, SORD, C3, RTN3, ECHS1, SUCLG1, SOD2, TALDO1, FTCD, ECI2, AGXT2, PARK7, FABP2, ACAT1, COL6A2, TPM2, CAND1, CTH, COX6B1, PDIA3, CANX, SPTBN2, DLD, ANXA4, PDIA4, COL6A1, AKR7A3, UQCRC1, ATP5PO, PCK2, PDIA2, G6PD, ALDH1A2, KRT15, HSD17B4, LDHA, RPL28, ETFB, RPL12, COCH, A1CF, CHDH, DYNLL1, HGD, HSPD1, FAH, ALDH1L2, GNMT, PPP1CC, TIMM13, SSR4, RPN1, H4C13, CPA1, MMUT, AKR1B1, SSB, TAGLN2, NIPSNAP2, HAO1, TXN, FAHD2A, C9, CBR1, ESD, MCCC2, ETFDH, KMO, TMED2, KRT5, PGK1, GLRX, DDT, NME4, GDI2, KRT8, MIF, RACK1, RPL17, TST, RPL23A, LIPF, COPB2, BHMT, RPS17, IDH3B, SUCLG2, RPS7, ELANE, AIFM1, ECH1, EHHADH, RPL22, DLAT, SOD1, SERPINA7, STT3A, TNNC2, MVP, SLC27A6, DPP3, ALDH4A1, ALDH6A1, PAH, RPL23, SUCLA2, PEPD, APOA2, SLC25A10, ATP5F1B, ANP32A, ACE, UBA1, PSMB4, FETUB, PLS3, RPL4, ISOC2, F2, PGM2, CTRL, HAO2, ILF2, CLTCL1, GSTK1, MYH6, FDPS, CMPK1, TUBA1C, ADH5, CFL1, RPL14, NIPSNAP3A, FGG, PDZK1, AGMAT, ACSS1, PSME1, NARS1, ALDOB, PLS1, DHRS1, HADH, SEC61A1, DHRS4, SND1, NDUFS2, ACSBG1, SPTB, UQCRFS1, RPL13A, RPL9, CYB5A, MAT1A, TPT1, OAT, NDUFS1, ALDH5A1, ATP5F1C, ARHGDIA, SAR1B, ABAT, RPL35, ATP5PF, APOC1, SLC25A12, FMO5, UGT2A1, RPLP1, RPS25, RPSA, RPS12, RPS3, GLDC, AMY2A, RIDA, ENO3, PTGR1, IDH2, RPS2, SELENBP1, ALDH1L1, RPL21, CYP8B1, PRDX4, SLC25A20, PDHB, NACA, SLC5A1, FKBP11, PCCA, RPS24, SHMT2, NPEPL1, CS, CPT2, DBI, SLC25A4, ACSL5, MYL7, AK2, NNT, TAGLN, VAT1, F3, RPL3, HSPA5, FAHD1, AHCY, PRDX3, RAN, IMMT, SEPTIN6, AARS1, ALDH16A1, RPL8, TLN1, MT-ATP8, UROC1, ACO1, ABHD14B, MTAP, ACADVL, HAAO, EPHX1, RPN2, MB, HSPA9, UBE2V1, PDIA6, TUBB2B, PGD, ACO2, DHRS9, CPA5, CPB1, GYS2, RETSAT, UPB1, EPPK1, UPP1, HSD3B7, FLNA, LUM, UGDH, PYGB, HPX, DMGDH, LMNB2, CYC1, RPLP0, PGM1, CES2, PTER, DKC1, CTRB1, DPYS, ACAD9, PKLR, RPS4X, CFH, FASN, YWHAZ, SUOX, CNP, BLMH, KRT4, ACOX3, COX4I1, GSTZ1, PHB1, TUFM, RPL7, EIF5A2, DERA, LCP1, H6PD, ACADM, HSP90B1, AK1, PRDX2, RDH5, RPLP2, HP, AMT, TOMM70, PRDX5, FABP6, VCP, GFPT2, LMAN1, KRT17, ATP5F1A, ALDH8A1, PFN2, NAP1L1, AHNAK, PCCB, RPL13, MT-CO2, COPA, COL1A2, HSDL2, FBL, RPL11, RPL18, HYOU1, PFN1, CTSD, EEF1G, GATM, BLVRB, PGAM2, ACTN1, GAPDH, GAPDHS, PSMB3, CP, CAP1, CALR, SYNCRIP, SSR1, MTCH2, GLYCTK, MYL1, EPHX2, APMAP, CNDP2, GAMT, FGA, PGRMC1, EIF5A, RPL31, EEF1B2, MYL6, ATP5MG, DLST, RPL7A, RPS9, KRT18, IDH1, ACMSD, RPS15

Column: 41598_2019_43089_MOESM3_ESM.xlsx-Concentration_1_0_1_µg_L-Gene
Caption: Liver Male
Genes (261): PKLR, SORD, ACAA1, HSPD1, DPYS, HKDC1, TPT1, AKR1B1, P4HB, PPIB, ALDH6A1, DYNLL1, AKR7A3, PSME2, ENO3, PYGL, VCP, ETFDH, MTCH2, CANX, BLVRB, ATP5PD, ECH1, SUOX, AIFM1, UROC1, SLC25A5, AK1, ANXA4, COPG2, PGM1, DHRS1, RPLP1, IDH1, ACAT2, FABP6, ACADL, SELENBP1, FGB, EPPK1, RPS15, RPS9, SUCLG2, UQCRC1, PCK2, GLDC, RTN3, RPL12, RPS4X, GLRX, RPL10A, PFN2, PEPD, ALDH1L1, GCAT, COL1A2, RPL6, CPA5, PTGR1, PRDX2, NDRG2, ATP5MG, ALDOB, UBE2V1, UGDH, CAP1, COX4I1, RPS24, HSPA8, GAPDH, FAHD2A, ALDH7A1, RPL11, GSTK1, SUCLG1, ATP5PO, FLNA, RPN2, RPL13A, MYL7, PAH, MT-ATP8, RPSA, ATP5F1C, ACTN1, APOA2, CTRB1, VIL1, ELANE, PDIA6, KRT17, RPS12, LUM, HGD, ACO2, ECHS1, ACMSD, BHMT, RPL7, RPS25, VDAC2, PDHB, RPL31, ACSL5, HPX, RPL14, CDH17, HSP90AB1, CTH, RPS6, RPS17, FETUB, GSTP1, ATP5F1A, PDIA3, ACADM, H6PD, SSR4, CFL1, IVD, RPS16, RPL28, C3, GDI2, AOC2, AK2, PSMA1, SOD1, RPL23A, KRT4, ACADVL, DHRS9, RPS11, COX6B1, RPL8, MB, FABP3, PGK1, RPL9, F3, CAT, DHRS4, CP, KRT18, DECR1, HSD17B4, C9, DLD, RAN, HSPE1, KRT15, NME4, KRT5, SEC61A1, GNMT, HAAO, ACAA2, HADH, ABAT, MYH6, EPHX1, RPL4, RPL7A, CFH, APOC1, RPL35, SHMT2, ME1, CTRL, COL6A1, ACOX1, KRT8, HYOU1, ACAT1, PGD, NUCLEOLIN, RACK1, AMY2A, SSR1, FGG, FGA, MDH2, FTCD, AHCY, SLC27A6, H4C13, HP, CPB1, ALDH8A1, CNDP2, FDPS, ETFB, TXN, GYS2, RETSAT, NARS1, MANF, SHMT1, MT-CO2, ECI1, RGN, ALDH4A1, TIMM13, ADH5, RPS13, ATP5PF, PGRMC1, RPS3A, PRDX4, TNNC2, GAPDHS, TPM2, ATP5F1B, AMT, MYL1, RPS19, LDHA, SOD2, RPL23, TMED2, CS, TALDO1, FABP2, PDIA4, MAT1A, RPL17, HSPA5, RPS15A, AHNAK, PRDX6, DBI, LMNB1, ANP32A, CYB5A, ACSF2, GSTZ1, CYC1, FKBP11, COL6A2, RPS2, RDH5, TAGLN, IDH2, RPL13, SARDH, FMO5, PDIA2, PSME1, UPP1, TST, HSP90B1, HSDL2, RPL22, FAH, AGMAT, RPS3, RPS27A, PGAM2, GOT1, ACO1, NDUFA10

Column: 41598_2019_43089_MOESM3_ESM.xlsx-Concentration_2_1_µg_L-Gene; 41598_2019_43089_MOESM3_ESM.xlsx-Concentration_3_10_µg_L-Genes
Caption: Liver Male
Genes (262): RACK1, RETSAT, TALDO1, C3, IVD, HGD, FGG, RPL10A, CTRL, RPLP1, SLC27A6, CAT, IDH2, RPL13A, CTRB1, GDI2, RPL13, RDH5, SUCLG1, GSTZ1, ACADL, RPL7, TIMM13, ADH5, GNMT, DHRS1, COX4I1, PYGL, CAP1, ATP5F1A, HSDL2, VDAC2, SEC61A1, CFH, PDIA6, PEPD, ALDH6A1, HSPD1, AIFM1, RTN3, UROC1, RPL7A, RPS16, FTCD, HSD17B4, GSTP1, ETFB, FAH, HKDC1, RPN2, SLC25A5, ACSF2, ACTN1, KRT17, CANX, COL1A2, ACO1, PGM1, CDH17, C9, BLVRB, GYS2, HSPA8, RPL22, PFN2, GAPDHS, ACAT2, RPL9, CHDH, DPYS, RPL17, TPT1, COL6A1, ANP32A, PSME1, HP, NDUFA10, H6PD, RPS2, ATP5PF, DLD, COL6A2, GSTK1, RPS25, DHRS4, APOC1, HSP90AB1, RPS19, RPS3, HADH, SHMT2, CNDP2, PPIB, MT-CO2, GCAT, RPS15, SOD2, RAN, BHMT, HPX, APOA2, SHMT1, VIL1, PDIA3, SARDH, FMO5, RPL28, RPS27A, ME1, MYL1, MANF, HAAO, FGB, PDIA2, ACAA1, GLRX, CP, RPS11, SSR4, CPA5, UPP1, LDHA, DBI, RPL14, ACADVL, PAH, EPHX1, RPL23A, FETUB, TST, PGAM2, ACSL5, ACO2, CTH, FKBP11, RPS13, FABP2, ALDOB, CFL1, ALDH1L1, CPB1, UGDH, RPL6, FAHD2A, ACAT1, PSME2, PDHB, ABAT, ENO3, ATP5F1C, ECI1, NME4, ACMSD, PSMA1, ATP5F1B, VCP, RGN, ATP5PD, RPL31, DECR1, FDPS, TXN, DHRS9, NARS1, ACADM, ELANE, F3, ECH1, GLDC, CYC1, EPPK1, TMED2, HSPA5, ACOX1, AKR7A3, AGMAT, KRT18, COPG2, AOC2, UQCRC1, P4HB, HSPE1, NUCLEOLIN, FABP6, RPL12, SOD1, TAGLN, FGA, PDIA4, RPS6, ALDH7A1, RPS9, RPL8, RPS12, MAT1A, RPSA, SSR1, AK2, MDH2, PKLR, MYL7, KRT15, MYH6, UBE2V1, PRDX4, RPS4X, RPL23, SORD, AHNAK, RPL11, PGRMC1, LMNB1, ECHS1, PGD, DYNLL1, FABP3, GAPDH, TNNC2, RPS17, RPS15A, MT-ATP8, COX6B1, RPS3A, ATP5PO, MB, CYB5A, ETFDH, KRT5, SUCLG2, ALDH8A1, IDH1, RPL4, RPL35, NDRG2, AMT, AHCY, ACAA2, PCK2, KRT8, RPS24, PGK1, SELENBP1, HYOU1, ATP5MG, KRT4, PRDX2, H4C13, PTGR1, CS, SUOX, MTCH2, AMY2A, AK1, ANXA4, ALDH4A1, LUM, AKR1B1, PRDX6, HSP90B1, TPM2, FLNA, GOT1
